Gene lists read by software from the paper's tables and supplementary files (Rummagene). Names were converted to human gene symbols, whatever the organism studied; row order is not kept.

Genes (5): MEIS1, HDHD5, CECR2, ADA2, SPRED2
Column: fgene-09-00128.nxml--Candidate_nearest_genes
Caption: FEW and egg weight at 56 week of age (EW56) are presented in Figure **4**  Genome-wide association analyses for FEW and EW56CECR1CECR2CECR5MEIS1SPRED2

Paper: PMC5932955
